Paper: PMC10319845 (part 5 of 8)
Gene lists read by software from the paper's tables and supplementary files (Rummagene). Names were converted to human gene symbols, whatever the organism studied; row order is not kept.

Column: mmc4.xlsx-231_EZH2_pos_siE_down_up-EZH2_siEZH2_Up
Caption: had an absolute value log2 fold change in expression greater than 1 (Figure 2A, **Table S3**)  Table S3. EZH2 regulated and co-occupied genes, related to Figures 2–3 and S3
Genes (706): DSCC1 PPARG TSPAN4 ABCA2 SGPL1 FITM2 SIX1 TCFL5 PALM2AKAP2 FARP1 ANO8 FBXO6 TMEM223 NCOA1 PXDN PCBP4 TDRD7 RECK TMEM200B RAB43 GFPT2 MBTPS1 ARHGAP21 SDC3 PPP1R7 PRDX5 MTM1 MYO1C PPIC NME3 BMP1 SEPTIN8 CUL1 P3H4 FHOD3 TUBA1A OAS3 SHARPIN EIF3J TMOD2 PPP1R3D HLA-B PDE4A AXIN2 RING1 RAI14 HHAT STX10 PDIA6 SERPINB6 PLAU OLFML2A QKI GALNT3 DPP4 PCDH7 HCFC1R1 TMEM158 PHLPP2 ZFHX3 PLAUR FLOT2 ADGRG2 ARL8A ITGB4 POLR3G WFS1 BBS2 RO60 SHROOM2 ELFN2 SPAG9 PROS1 ATP8A1 SLC31A2 SESN3 MAP7D1 FOXQ1 VSTM2L L1CAM MAP1B DENND4A APBB2 CDK2AP2 GPN2 ZDHHC24 SLC41A2 MTMR4 RGS10 SCARA3 WIPF1 QSOX1 PITPNM3 DYRK2 SGCB CYB561 ACKR3 PARP10 CMTM3 AMPD3 SETD7 ACSS1 SVIL SECTM1 DGAT2 LGALS3 MYO5A ATP8B3 MKNK2 B3GNT9 SORBS3 LONRF1 LEMD2 TRIM6-TRIM34 MBLAC2 WNT9A GALNT18 TMEM171 C6orf62 SACK1D CYB5D2 LTK HSPB1 APBB1 SLC27A4 PRSS12 STEAP1 MAP4K2 TFEB TECPR2 ACADVL LAMA3 TIPE1 CKAP4 TMEFF1 GCKR B3GALNT1 RGS19 SCAMP1 FUT8 SDC1 TMEM165 PEX3 RCN1 ADAMTS7 LBH RHBDF1 TNFAIP2 ABHD6 GALNT12 STK3 RNF135 ST6GALNAC2 SPTAN1 OSBPL5 ATP10A ATP11C OLFML2B SPSB1 SFXN1 COL4A2 IGF1R GAS2L1 NUF2 SLC66A3 ESAM FXYD5 JUN FZD6 CLU CTSZ ARHGAP40 SLC35A3 GHDC DIP2C GOLM1 ZNF197 EGFR GALNT10 METRNL CLSTN1 LRIG1 MAPKAPK3 TUBB6 CHST15 SYT11 CDC27 CCDC136 FOXF2 ACAP3 ZNRF1 EXTL3 KREMEN1 JADE2 KRT19 RILP C8orf58 DIS3L CD151 RALGDS ARRB1 NDUFB10 GEMIN8 LACC1 MELTF FAM81A CSGALNACT1 RIMS3 SNED1 TRPT1 MPRIP CKB POLR3GL SHFL SANBR TYRO3 LRRFIP1 SIAH1 VEGFA CDH11 ACSS2 FSTL3 CEMIP LTBP1 SARAF SYTL2 RPL36AL LRP5 NEK4 C2CD2 PAQR8 P4HA2 PDLIM7 PAPPA KLF13 DAG1 GNAQ JKAMP FIBP RPS6KC1 PIK3CD GPSM1 PLCB3 PAK6 CUEDC1 CCDC69 TBC1D5 SNAPC2 NRIP3 TFAP2C TATDN1 ID1 TSLIG3C FADS3 FAM3C FCHO2 TSPAN15 CDC42EP4 SLC2A4RG RRBP1 FRMD4B NDFIP1 GOLGA4 MICALL2 BASP1 PYCARD PHLDA2 UNC93B1 PLXND1 WASF3 RAP2C APLN DOCK11 XIAP KMT2C AMZ2 GNB2 PDZD2 PLA2R1 PHLDB1 SEMA7A NUDT22 CTSL CPOX PTPRF CDK17 DPP9 TSPAN9 EPB41L1 MICALL1 TLE3 ATRN ITGB3 ATXN1 SLC39A6 VPS4A MCFD2 CPNE2 CCDC85C RABGEF1 CLCF1 SBF1 CERCAM RAB11FIP1 EFCAB14 B3GALT4 CORO1B PACSIN3 NPTXR DGKQ ABCC3 SOX4 TGFBI MCUB SLC16A7 THRA RNF214 TNS1 HDAC11 ARSA PLEKHM1 APAF1 ITM2B PHLDA3 TOR1AIP1 MAP3K21 FAM53B TCTA PARD6G SLC66A1 PLXNA2 PPFIBP2 COQ2 STYX ABHD15 ADORA1 ZBTB4 PTPRS DDR1 NOG ANKRD44 FMNL3 CHSY3 FBN1 ESYT2 MYO1E MAL2 ADAMTS9 AFAP1L1 GTF3C4 PSMD7 CEP135 ZBTB34 SSBP3 BMP4 CAMK1D TMEM229B SMARCD3 NIN COL6A1 GDPD5 DIPK1A ADD1 YIF1B NRP2 SMIM10L1 LAYN TNK2 ANK2 TET2 MFAP2 ZNF362 NOL4L PAFAH1B2 PTPRU ABR ALDH3B1 DBN1 VPS9D1 GJB2 PLEKHA1 SYT12 PINK1 ZNF704 TCEA3 GPC1 TP53I13 PRKAG2 VCP HYCC1 TMCC3 ASAP3 FOXP1 CXXC5 P2RY6 PNMA2 TUBB3 CTNNB1 CDYL2 CHMP6 UBE2L6 RNF144A SLC37A2 SS18L1 NEDD4 PPP1R14B ALDH5A1 SLC16A2 PMP22 RAB11FIP5 MALL RBM24 ADAMTS1 OGFR LPIN3 CLMP IMPDH1 HIF1A ATP1B1 S100A6 PIEZO1 SORL1 TMEM63B CHST2 NBL1 GNB4 FAM135A PGLS HIC1 SYNGR2 TP53INP1 IQSEC2 NAGA NTN4 CA12 AHNAK2 PLOD3 AFAP1L2 IL4R MPP1 HTR7 SPR SUN2 MARVELD1 CD99L2 CBX4 EXOC6B SNX9 CLCC1 ADAMTS14 SLFN5 TNNT1 DLG5 ZNF512B B4GAT1 PPARGC1A ABCC4 CDKN1C GPR68 GNB1 CANX NFKBIA MXD4 PHF20L1 BLVRB CALM2 ABCD3 CRAT MXI1 SUSD3 LMNA ARTN ARHGEF40 KIF7 PTBP3 FHOD1 KLHL2 CELSR1 CCDC107 MTIF3 STK17B SDC2 SSPN CYP2S1 APCDD1L NXN ZNF254 ST3GAL5 B3GNT5 LIMD1 ADIRF ZFAND6 IDS CPEB2 GOLGA7B MBOAT1 ANKRD29 FBLIM1 CNTNAP1 NIPAL2 MIMS2 SLC30A4 MPPE1 LY6E NACC2 EFEMP1 ZSWIM6 GAB2 VGLL4 PPP2R2C GNAI2 DOCK9 GALE MAPK11 COL18A1 TCP11L1 SH3BP1 CD44 SNTA1 CBX6 CLDN7 SLC30A1 APH1B PNMA1 H2AZ2 TAX1BP3 NLRX1 KCTD12 SLC44A1 NECTIN1 ARHGEF10L RAB34 CABLES2 SOX12 PIK3C2B MGAT2 PLXNB2 MATN2 ENTPD3 RNF182 TNFRSF11A SLC40A1 IRF1 LDB1 ANXA4 ALG9 RDX EMB CBFB ALDH2 JAG1 EPDR1 GPRIN1 NAV1 AQP3 SLK NAB1 SORCS2 IGFBP1 HSPA1A MAP4K5 FZD8 ARHGAP27 EPHA4 EHD2 TBC1D9B RAB31 C21orf91 GPX7 SIGIRR DCBLD1 SLCO3A1 LHFPL2 SCN1B NAAA EFNB2 ORAI2 ENDOD1 ITGB8 GLUD1 EFNA5 MICOS10-NBL1 PCDH1 UBE2F HINT3 RASSF5 AGPAT3 SEMA4C GSAP NGFR COL4A1 TSPAN14 DUSP4 DSG2 PSAT1 SNPH AGFG2 STMN3 EEF1A2 MYADM GCC2 DCPS VGLL3 ACTB CIB1 CD14 FAM47E-STBD1 KCNK6 PITPNC1 BAMBI ARHGAP45 PRLR EVC AOPEP KLF6 G0S2 CHST3 TRIM6 GRK5 LRRC45 ACTR3 GPRC5C DCAF5 ABCA3 SESTD1 RAB18 SMAP1 PPP6R3 KLC1 CUEDC2 RASA3 CHCHD10 HES2 CAST PLOD1 CST3 EDEM3 ZNF618 SAMD4A TBC1D9 CDKN2AIP TP53I11 PCGF5 ARRDC1 HTRA1 ZFYVE28 TMSB10 PCYT2 GSKIP PDXK EXOC2 RNF187 DPYSL2 UBASH3B ZNRF2 DOCK4 ZBTB10 ITCH OSTM1 PCTP INPPL1 POMT1 SAPCD2 TRIM24 IRX5 CRIP2 SERINC2 SLC16A6 MCAM CORO2A UBE2Q2 SYNC UBTF SYT15 HACD1 TUBB4B SOX13 MYO18A ARHGEF3 MPG GALK1 ANGPTL4 COLGALT1 TMEM179B IKBIP VWA1 GRIK4 ATL1 TADA2B SLC35C1 MTCL3 TUBB2A EPB41L4B AARS2 PLCD1 ARAP3 MOV10 FZD1 TTC28 UHMK1 TRABD2A NEURL1B UBAC1 STEAP3 ACTR6 SLC16A3

Column: mmc4.xlsx-231_EZH2_pos_siE_down_up-EZH2_siE_Down; mmc4.xlsx-231_EZH2_pos_NFKB_pos_siE_down-EZH2_siE_Down
Caption: had an absolute value log2 fold change in expression greater than 1 (Figure 2A, **Table S3**)  Table S3. EZH2 regulated and co-occupied genes, related to Figures 2–3 and S3
Genes (501): GSE1 HDAC3 ISOC1 CPT1A MED26 ADAT2 UST OVOL2 CDK4 ARHGEF16 HPSE MON1B YTHDF1 DDHD2 ICAM1 ELOC ANKRD18A CDS1 PDIK1L BRD7 HELZ SRXN1 IRF5 ARIH2 LIMK2 E2F8 RAB33B C2orf68 ARHGEF28 PERP FAM169A RNF130 RTKN HOXB9 MOAP1 LIMCH1 XK TRIM29 GSTP1 TASOR2 ZC3H12A H4C3 ESRP2 TSPAN12 POLR2A IQANK1 EGR1 NAP1L1 GATAD2B PPM1G KRT7 NUDT3 SRSF6 MCM4 GINM1 TNK1 DEK PDHX TMEM45B LSM5 LLGL2 PDE10A RAB3IP CLSPN DSP EPOP ZBTB44 METAP1 YY1AP1 NOP14 THBS1 EPAS1 TRA2B DDX31 LGALSL RHPN1 TGFA CBX2 SLC12A8 KIAA0040 MAFF SFPQ DAZAP1 H2BC5 WDR76 CYB5D1 MAF1 ZNF664 DENND4B GADD45B TMEM41A H2AC4 IRF6 IFNLR1 CREG1 GTPBP3 TTLL4 SACK1H SOWAHB MRPL11 GLCCI1 CLASP2 SCD EIF1 PABPC4 SLC25A15 ARHGAP29 PCID2 AKAP12 TNFRSF21 MTX3 ANKRD17 CBX3 GON4L CAMSAP3 SLC7A6 MLLT6 F11R MCL1 HOOK1 RANBP2 DNAJB2 SPINT1 PSEN1 RPL15 SURF6 PPFIA1 SLC22A5 DDX1 C1orf198 PARD6B FAM168B UBE2D4 GPR63 SFMBT1 EHD1 DSEL TEAD4 MCM6 CDK8 PELP1 NIBAN1 MRPS2 ZNF586 RHOV PTAR1 DDHD1 PRPS1 BCL7A EXOSC8 H2AC14 H3C12 CSE1L PELI2 ALDH1A3 CENPA RNF114 PPRC1 SLC7A2 TSPAN13 PRKAA2 ATE1 SIK1 NT5C3A WWC1 PDRG1 MYC ZBTB14 SLIT2 MRPL20 ADCY3 CD83 KMT5B LSM11 NFKB1 MTHFD1L H3C2 PXMP2 LIPG PFKFB2 IP6K1 MCUR1 NCR3LG1 PRKAR2A UBIAD1 AHCY ANKRD33B HHEX TOLLIP TMEM38B POLR1H TLE1 BEND3 IL11 ARRDC3 ADGRV1 PIM3 UAP1L1 SRF PSMC1 CCN1 LONP1 EMD FAM117A BIRC2 MAFG CIZ1 JPH1 MTRR ANKRD10 SAP130 PRKCZ CYP1A1 COX15 KLF4 PTHLH WDR4 DHCR7 ATF1 SMURF1 SLC27A2 TXNRD1 UCHL5 NUAK1 CD55 EIF4EBP2 TM9SF3 RRS1 SH3BGRL2 TXNDC16 E2F6 NAXD ELP2 GFER MSL2 SLC43A2 JADE3 PIP4K2C ABLIM1 DDN MCOLN3 ZNF777 AGO3 AMD1 POLE FBXO25 CR2 LARP1B COBLL1 LOXL3 TRRAP GRPEL1 NBPF3 KCNK1 VDAC3 ZCCHC14 PHKA1 HS3ST3B1 ERN1 LPL COX19 DMKN H4C8 EPPK1 RAPGEF2 ZBTB21 RRP1B TYMS STAG1 TGIF2 MAP3K14 CLDN1 SDC4 MRPL44 CD2AP P3H2 KLHL21 AIF1L CENPV NRARP PRMT6 NSMF RND3 PAXIP1 DNAJC9 H2BC14 SSX2IP RRAD DNAJC11 TMC5 REPIN1 DYNLL2 ZBTB39 FHIP1A RGS16 SLC25A25 TMEM64 TMEM25 UNKL RPL23A SEL1L3 SLC12A2 SAR1B HNRNPA2B1 THAP12 CDC37 BEX2 MARVELD2 LANCL2 RMND5B GMEB2 ODC1 BCAP29 C2orf15 CCDC186 RAVER2 KDM7A LAMC2 BIN3 ACOXL THEM6 SLC25A33 ASNS PKP4 GRK2 EXPH5 PDK3 MTG2 SERTAD4 AAGAB BDNF MAP7 PPM1D ZNF250 MPZL2 NUP210 PSMA7 HDAC9 SELENOT ANKRD27 UNC45A MFN1 MPHOSPH6 TFCP2L1 NFKBIE PFKFB3 SP6 TBC1D24 RBM28 MTUS1 FKBP9 CAMTA1 PINX1 RPSA INTS15 TSFM KIF18A CPSF7 CLCN7 HES1 CXCL16 NUAK2 WDR74 ELOVL7 CTNNA1 NSMAF PLD6 LRATD2 ZBED4 HMGB2 LRRC8D WNT3 CCNE1 ZFYVE27 UBQLN1 SIMC1 H4C2 PLA2G12A CDKN1A IPO4 PDS5A PDZD8 RAD54L2 SEC11C CCN2 RFK IMPDH2 NPLOC4 SLC19A2 FHDC1 LEF1 ARFGAP1 SKA3 ICOSLG NOTCH2 GDF15 ALG3 ACP1 METTL15 C9orf85 MBP BLTP3A KIF23 CA2 SCML2 FOXK2 MED30 YRDC LRRC1 GRB7 PDE8A TP53BP2 SENP6 USP36 MYH10 PAXBP1 EPCAM SPAG1 MACROH2A1 MITF DUSP6 ERVMER34-1 MBTPS2 CDH1 VWA8 TSC22D2 PACC1 MOCOS CCND1 CHN1 SSU72 MCM10 SLC1A4 CNN2 AP5B1 RAE1 MCOLN2 CLTC ATXN7L1 OCRL KCTD1 SVIP BOD1 DAP3 RHEB ZNF324 PDXDC1 SCMH1 STOX1 SUDS3 PTPN3 E2F2 CREBZF PPARD CUL4A XRN2 DNER TPD52L1 RCOR1 DCAF10 LSR FASTKD3 FUT4 RCC1 EEF2 BRD2 FAM111B SLC46A1 PPTC7 PSMC3IP DUSP2 ECE2 SACK1B MTARC1 NFKB2 LYN LPAR2 GLS2 NKX3-1 HIRA TEX10 STIP1 INPP4B HNRNPD PFAS ZDHHC23 ATF4 FZD5 PRKDC ZNF3 INSR ADM CDCA7 TMED9 TIMCC IDH3A PTPN11 GIGYF1 LRRC8B ZNF589 ZKSCAN8

Column: mmc4.xlsx-231_EZH2_pos_NFKB_pos_siE_down-NFKB_PROMOTER_Only
Caption: had an absolute value log2 fold change in expression greater than 1 (Figure 2A, **Table S3**)  Table S3. EZH2 regulated and co-occupied genes, related to Figures 2–3 and S3
Genes (737): ABHD8 ATXN2L RELA RCOR3 UBN2 FAM167A ZNF595 CNOT12 EDN2 COQ8B HIP1 PDCD5 GPR137 KLHL30 GPR37L1 SCN4A RPS2 ZNF267 TROAP NDRG1 LSS MLKL DNAAF2 CHD4 CRY2 LSM14B ZBTB11 SLC8B1 MXRA8 ERVV-1 INHBC CYB561D2 PPP5C RUSC1 EML2 STAT1 TNFRSF4 ALG6 INO80C IKBKE YTHDF3 AJUBA ALAS1 SNAP23 MN1 TPSAB1 CCDC28B TCTN1 ANXA8L1 OGDH TMEM205 CLGN SMG1 LIPT1 CHD2 SMARCA2 GNA13 AIM2 P4HA1 BHLHE40 STX8 GTF2IRD2 BEND6 STING1 TFPI2 PLAAT2 SBNO2 TTC32 TLN1 TSPAN19 RAB22A SLC13A3 MAP4K4 SMIM29 ASB5 IRF2BPL TRIM2 YJU2 MVK BCR ZNF565 NDE1 HEMK1 KRTAP4-11 TNFAIP3 H1-10 PNRC1 RNF213 CLHC1 SIN3A DMXL2 COX4I1 RHEX CD7 RTN4 RPS27A CEND1 CCDC93 PAWR KBTBD2 SAT1 SS18 HROB RNASET2 STXBP3 DRAP1 PSMB9 SLC36A4 PTK6 RSRP1 TPT1 FKBP2 ZC3H11A MYL5 WDTC1 ESPL1 C4BPB ILK MTR TNFSF13 NAMPT NECAP2 KDM1B HLA-DRB5 RAB5IF EMC9 MAP3K11 FAM20C PANX1 NOL3 CBR3 ABI1 LRRIQ1 UBE2H LAMTOR2 PHF21A CD82 DRAM1 ZNF763 GRAMD1A ARSG FMNL1 ARF3 MTX1 RIPOR3 PPP1R14D NOTCH2NLC NOTCH2NLB NEK6 ARHGAP22 CRYM ART4 POLR1F LARP6 FXN IFIH1 NHS EPN1 OPA3 GET3 USP11 ATP5ME AP4E1 TPM4 NMB CXCL8 ZFP36L2 CLDN4 ZNF566 RHBDF2 DIABLO ME1 MSANTD3 FLOT1 USP12 SWAP70 DNAH1 TAPBPL NEMP2 AKR1B1 IL15 AMHR2 CXCL3 CTBP1 ARHGAP39 STRN PLIN2 NDUFA7 ANTXR2 MPDU1 TMTC2 DENND3 DDX39A VASN RAB27A CYC1 TPP1 JAGN1 CDV3 BMP2K FAM186A CD58 S100A3 HLA-A CELSR3 APBA3 BCL9L C19orf33 RAB3A FBRS SUCLG1 CP GTF2IRD2B CDH13 P2RY11 PGBD4 ACBD5 ECE1 CHD3 RFX5 COTL1 RRAS FRAT1 SEMA3B C5orf15 CCDC159 ADAM8 PBRM1 BHLHA9 CRLF2 PRICKLE3 KLF10 NFKBIZ CCDC3 BID RPP40 RGL1 PEMT MAMLD1 ELF3 CDK3 MLLT3 BACC1 EPB41L2 SIRT4 H4C16 CBX5 TFE3 AHNAK SHISAL1 S100A4 NFAT5 STAT6 KLF11 ARL6IP5 VPS28 PLA2G4F TUT1 CRIP1 TRIM8 IRF2 HPF1 KLHL25 MYBPC3 PCDHGB2 NAA80 SYT1 MEIOSIN SCAF1 MARF1 LHFPL6 TRIR IL7 MAGI1 KLHDC9 RXFP3 ALPK1 PPP2R2A SLC26A8 ACOX2 PARP12 MRPS33 MUC22 CALR REL ITSN2 NFE2L3 ZSWIM4 C1D CIP2A ELF4 CABIN1 TEDC1 LDLR MLLT10 PLA2G6 RASSF4 ROBO4 ANXA2 TNFRSF9 VEZF1 RBPJ RHBDL2 TRIM55 SYNPO S100A10 SLMAP FBLN2 TTC27 PDE6D HMGA2 TRAPPC10 EHBP1L1 GAS6 IL40 EPHA2 PCLAF CCN5 MAZ KLHL32 COX18 MYH9 ZFP36L1 KCNS1 CFLAR STARD13 FLII SAA2-SAA4 HAS1 BORCS8-MEF2B TSGA10 LY6K POLM DLD GRN TNFRSF6B IZUMO1 GLCE WDR83OS ERAP1 PSAPL1 PAN2 DARS1 UQCRC2 TRIM47 TRIM25 YME1L1 RHD PAXX CYFIP1 TANK STX11 OVCA2 TMPRSS9 TPPP3 MID1IP1 CNN3 MED27 RNF151 TIAM2 LRP12 WRAP53 CFAP298-TCP10L ENKUR BTN3A2 RIN1 TAGLN2 H4C11 TPMT SOX15 NAA50 CCDC9B FBXO46 PARK7 PCDHGA5 PPID POLR2J2 THBS3 NRM DZIP3 CLIC4 FOSL2 POLRMT BMAL2 NT5C GCA SNAPC4 PRR14 BORCS8 RPEL1 CASP10 DPEP2 PGPEP1 TMEM265 MAML2 RASA2 H2AJ FAM110A PPAT UBA3 LAMB3 ZNF43 TCF7L2 SERPINH1 ATAD2B POLR1C CD276 APEH AKR1B15 IFT140 ASB9 UBB PLA2G4C FAM111A TINAGL1 TAF13 GTPBP2 KRTAP3-2 COL7A1 PCNX3 PAK4 MESP2 PKN1 CAGE1 FZD9 ASMTL TJAP1 ELMO2 HCST MUC2 WWC3 PSME2 MIOS TMPO ZBTB22 MAGOHB CYLD PTGER4 HSPG2 DEPP1 B2M AMTN NFKBID AKNA PPP1R18 SLC38A5 EMSY SRGAP3 RNF217 IPCEF1 LRRC49 TIMM17B RP1L1 CXorf38 DNAJC8 F2RL3 IL6ST WDR89 B4GALT5 GKN1 CPNE9 NINJ1 NOTCH2NLA PCDHGA4 BNIP1 MAP4 DHX30 THOC1 SLC25A12 AP4M1 CFAP52 C16orf46 MAD2L1BP SPATA21 CYTH2 CLIC3 MIEF2 TICAM1 WDR83 RNF126 FDXR ARHGAP12 DLX2 IPPK ZC2HC1C ZFHX2 ATP23 SFXN3 ACYP1 KYNU RWDD2B MED18 KCNN4 SCN11A HYAL3 AMACR ZNF688 MMP1 BTN2A2 PTPRM COL3A1 HARBI1 DUS1L UXS1 NCAN LRRC58 BRAF SMURF2 GGT5 APLF NPRL2 SMPD1 CHMP4B H6PD EMP3 TFAP2A ZNF718 ZNF697 LRCH3 TYK2 ZNF658 TNFRSF10B GPATCH2L TNNC1 RBX1 NDUFB7 RHOF MRPL54 WNK3 PRDM11 IL32 RRP8 KMT2E UBA52 PTP4A2 PDZD7 LOXL2 SH2B3 MMAB INTS3 SELENOM GPBP1 INF2 SHCBP1L VAV1 MEPE PRKCE C11orf68 AMZ1 CFAP418 GFM2 CXXC4 CTDSPL SPOP TTYH1 ASH1L CDC20B PI4KB CFAP54 EMC7 RPS28 WDR48 SKIDA1 RAB29 WDR38 DNAJC10 PXK RNF31 EZH1 FURIN TCEAL1 DYNLT4 KRTAP4-8 DST USP37 TMEM69 CTSC ANP32A HBS1L PLAC8 MTMR14 ZC3H12D DYNLT3 APOBEC3B PATL1 CREB3 CRAMP1 CSF1 ZNF605 TAP1 TRIP4 ARPC5 BTBD19 IRF2BP2 TRPV3 TNIP1 ATP5MC1 HIVEP1 TBL1XR1 MAK TFF1 KCNJ13 ARHGAP24 NOP53 GORAB IRF7 ZBTB26 SGO1 KYAT3 SFR1 GPBP1L1 PLPP4 SENP3 SLC17A9 R3HDM2 TMC1 KBTBD7 ORAI1 CASC3 CIMIP5 NBN TNF IFNGR2 TAPBP RIGI BAZ1A C3orf18 CCDC97 APOLD1 OPTN CLEC2B ZNF366 NAA38 S100A5 LIF FNDC3B CST1 YEATS4 CLK4 NNMT CTSS PANO1 USP45 FSCN1 ARL14EP NMNAT1 VMA22 ZNF140 SIRT2 ICAM2 MGLL CD74 TMEM247 CCDC102A MAP2K3 PKM CCDC191 SPPL2A CFAP298 IER3 ZNF436 HSPE1-MOB4 BPHL RPL39L PRDM8 CPED1 TBC1D10A SF3B1 PKNOX1 DPP3 POGLUT1 ZNRD2 RAB24 GABRR3 BAD SCAMP3 EIF2S3 PRELID1 CGAS CYREN ADAMDEC1 IFNAR1 MITD1 PRSS50 MAN2B1 CFB MZF1 MICAL2 RIPK2 ATP5IF1 DTX2 EMC8 ZNF221 MT1F SHMT2 DIXDC1 DOT1L UBQLN4 PHF10 ANP32E NRAS XAF1 BCL3 UMPS ZNF827 SLC30A7 SH3BGRL3 ZNF106 DCAF8 TRIB1 ATG16L2 MT1B TTC23L TRIM41 INPP5E TMEM50A SHC3 ATP2C1 ZNF678 MT2A CS VIM CEP192 FBXO48 PTMA LGALS1 GNA15 CSF2RA YIPF3 TM4SF19 EDC4 HILPDA AXL MRPL34 EIF5A RAB35 PTX3

Column: mmc4.xlsx-231_EZH2_pos_NFKB_pos_siE_down-siE_Down_Only
Caption: had an absolute value log2 fold change in expression greater than 1 (Figure 2A, **Table S3**)  Table S3. EZH2 regulated and co-occupied genes, related to Figures 2–3 and S3
Genes (1639): FBXL20 OXR1 UTP14A XRCC3 ARL4C POLE3 KIAA1671 AUNIP AKT1S1 SNX5 LCP1 YARS2 ACER3 DOHH STK38 CLP1 UBE4B NADK2 PTDSS1 ABCA5 RADX PALB2 TPD52 NUTF2 SHOC1 IARS1 ZNF48 ASCC3 RNF121 ALMS1 RLIG1 SPCS3 BICD2 IMPA1 CHML DDX18 GPN3 SS18L2 LTO1 MTHFS MRPS27 ZNF625 DNAJC17 RIT1 EFTUD2 RBM15 RPL24 CNNM3 RAD51AP1 NEDD1 POMP PMS1 MNS1 UCP2 TRMT61A NEDD8 MARCHF6 WDR75 KHSRP CERS6 ASB13 METTL5 MIMS1 LAS1L TRIM16 TMEM106C FAF1 UBAP2L TIMM17A HAUS1 MRPL19 DHCR24 ZNF420 TRMT11 RBM39 TIMM9 KAT7 SOCS4 RINT1 VPS26A MFSD2A SLC5A6 DUSP11 PTCD3 TCERG1 CMPK1 PHF19 KIF2C PTGES3L-AARSD1 INTS10 SP140 PPP1R11 TOMM20 CHEK1 PDXP PIK3C3 PPP1R9A HCFC1 HAUS2 DHX34 RMND5A SF1 LIN7C GSR FEN1 SNRPG BRMS1L POGLUT3 GUF1 CDCA7L COA7 KRR1 PDP2 TXLNA INPP5A ZNF232 SLU7 AK2 PHF8 TFB2M RAB5IF ZDHHC18 VMA12 ARL14 DDX10 GCFC2 ODR4 PSPC1 NR2C2AP SMG8 PFKM CCL28 SLC25A19 TNRC6A SNRNP27 SREK1IP1 MEX3C WBP2 MREG PRPF4 LARS2 PKP3 CHMP4C MBOAT7 DNAJC5 BIRC6 DNAJC25 CD2BP2 KARS1 RCBTB1 MTIF2 KLHL24 RBM26 TAF8 RABGGTB NAA15 PPP2R2D YWHAQ CAD BAG4 TENT4B PACRGL TRIM37 HAUS6 ZFAND2A SPPL3 PATJ ZCCHC10 ABRAXAS2 TMX2 NDC1 PUS3 NCBP2 MDN1 CXADR RPL13A PLS1 HELQ HNRNPH3 RNASEH2B SRP72 IFT20 MRM1 UBR4 MRPL35 NAT9 ZBTB35 F2RL2 ATXN2 ALG8 ZNF445 NFYB NDFIP2 TAF1D RAB8A UBL3 FAM13B SLC25A32 ITPRIPL2 CWC22 LRPPRC TCOF1 TSPAN3 CHERP E2F5 SPRING1 GCLC TFPI GOT1 LETMD1 EIF3B FLG ZNF644 RFC3 BIRC5 GNPNAT1 METTL2A TMX3 FAM241B DHX37 NT5DC3 MMS22L CENPU USP38 HEMK2 SLC41A1 TUG1 OSGIN2 SELENOI ZNG1A PRR13 VWDE ZDHHC21 ZC3H13 KLHL18 R3HCC1L RANGRF DCTD WDR77 RPL17 RAP1B UFM1 GRK6 RPS5 CHORDC1 G6PC3 BYSL NAA25 CNOT6 ABL2 PEF1 ISCA1 HNRNPDL OAZ2 RBM15B EIF3M MBTD1 PIP5K1A POLR2C GIGYF2 RRN3 ARL8B EXOSC2 LDLRAD3 ARAP2 DDX52 PCNP FSTL1 ST6GALNAC5 STRAP ARHGAP32 ZDHHC17 AKAP10 RNMT DNHD1 MSH2 PRRG2 ADNP USP53 GLOD4 URB1 GXYLT1 HNRNPC TTF2 RB1CC1 MKKS PTPN1 ARHGEF18 CHAF1B PRMT5 CSNK2A1 MRPL39 HTR1D MED12L NPM1 NUP54 ANKRD1 FOXN3 SERPINB2 EIF3E ING5 TOX LUZP1 ZNF417 VIRMA NAXE RRAGB GPRC5A ZC3H7A CNBP ANXA3 ZFP62 FKRP ZNF562 TRIM35 UBE2N MISP ERG28 RBM12B RAB8B GTF2H1 TRMT1 SMIM15 GOSR2 TAF9B TTL RUVBL1 POGK DNAJC16 POLR1G FBXO41 CCT3 IL24 CEP41 UBE3A COQ7 GPR87 RBM17 NEU1 GCDH AKAP19 YJU2 IFRD2 ZMYM4 REXO4 MECP2 CYCS DERL1 COPS8 HNRNPA0 NMT2 PTPRK RIPK1 ZNF770 ANKS1A NCOA7 GLRX3 H2AZ1 MLF1 CHCHD3 TMEM150A GDE1 PURB B3GNT3 SHQ1 DAZAP2 FRMD6 RPS6KA1 CHCHD7 SLAMF7 LANCL1 TPRKB NLE1 TMF1 SLIRP DDX21 TRIM33 NEU3 ZNF652 ASXL1 ZNF33B GUCD1 JTB ZNF527 MED22 FBXO17 RABEP1 PSIP1 GTF3C2 ZNF354B ARV1 COX7A2L DEPDC1B BTF3L4 SYBU MCM8 LGALS8 GABPA EIF2S1 SMN1 TERF1 FANCB RSL24D1 SIK3 PRPF3 SRP19 C2CD3 ARHGEF5 EAF1 TFAM CRCP CHM EYA4 BCL2L2-PABPN1 RPS25 ZNF473 B3GALNT2 SSRP1 AIRIM IL12A ZDBF2 TSPYL2 SPECC1L MYORG SNAPC1 TMEM126B ZNF649 KCTD10 CSKMT PSMD12 LPAR1 ZMAT2 PYURF YTHDF2 MAEA CHD1 GPT2 GTPBP1 SPG21 C5orf22 BOD1L1 ZNF263 RARA CLUH DMBT1 SUZ12 SEC23IP TMEM201 UBA2 ZNF626 BCLAF1 RNASEH2C DDB1 UTP3 KRABD4 FANCD2 RPUSD4 YBX3 TRAP1 MRPS17 KHDC4 ADK TRIO RCHY1 GPD2 ASB2 MDH2 TOMM70 CEBPZ FGD4 SLC35A2 AKT2 PABPN1 NUP205 CDC6 MRPL45 PAK1IP1 GULP1 RAD54L IRS1 TSLIG2 TNPO3 EEF1E1 RPL27A GFM1 MAPKAPK5 H2BC1 KCTD7 URM1 CCT7 SPRTN PPP4R1 NT5C2 MPV17L2 ZNF165 SYDE1 RPS29 PDPR RC3H2 BRD4 ZNF740 GPSM3 BUD23 TRAK1 CYRIB BRAP WDR20 TOP1 ZNF608 TGDS XPO6 FBXO34 RRP9 ZNF780B GATC DUS4L MYSM1 GAS2L3 TMEM168 ALG2 GHITM SNRPE ZNF283 TFCP2 DESI1 PTDSS2 PSMD1 JOSD1 NARS1 BKGD ANAPC1 NAF1 CACYBP IMMP1L TYW3 CCDC6 YARS1 ADNP2 SYNE2 ELP5 ARIH1 MDM2 SLC25A24 PUM1 UGDH WDR43 FANCM SETD3 HPS5 OSBPL2 RBM25 ZFP30 AP3M1 DKC1 TLCD4 NUDT15 GINS3 CSNK2A2 LTAP1 CDC45 MARK2 PRKACA HASPIN CHD1L CLPB SETD1A PLPBP TARS1 YTHDC1 WTAP ATXN1L VAMP2 SEPSECS LSM12 PREPL PMAIP1 DARS2 ZNF286A DCAF17 PM20D2 NEDD8-MDP1 GABARAPL1 XPNPEP3 ZDHHC9 GTPBP8 RBM33 RELT H4C1 DND1 TBC1D15 ABRACL CDK7 TAF1A ZNF45 PEX5 RAP1GAP2 WDR45B AGK PALS1 BLOC1S2 PNPT1 KAT6A ME2 UTP18 TIMM10B CALD1 EIF2AK4 UQCC1 LTN1 C11orf58 GOLT1B PHB2 EIF4B CAMSAP1 NFYA HAS2 TIGD1 NIFK ZSCAN25 MICOS13 NARS2 ZNF302 DCAF1 GDI1 DDTL NCDN BRF2 PNO1 DHX36 NUCLEOLIN AIFM2 ENOPH1 CNOT3 PTPRR TRNT1 ACAD8 PAIP2 DCLRE1C HSD17B12 UBE2D2 EVI2A ACACA TFDP2 TMED8 ZPR1 PTBP2 WSB2 ZC3H18 IFT56 CCDC86 CISD1 TXN MAT2A PMM2 OGFRL1 CDH2 SRSF3 ZNF442 CCNG2 SACS PTGES2 CASP4 BLM WDR81 FAT3 EDRF1 RABGAP1 NIPA1 PHF6 FBXO9 IVNS1ABP ACBD7 SRSF5 RPAP2 DCAF16 MRPL47 CSRNP1 PRDM4 SDHD ZNF490 NLK RALGAPA2 RRM1 PRPF40A TMEM167A ADGRF1 MFAP3 LRBA GEMIN5 DDX28 CIPC TGIF1 FEM1C ENTR1 ADAMTS6 USP1 PSMA5 GRWD1 PRRG1 POFUT4 XPO7 SSB PRSS3 SEC23A NME7 MED4 SOCS3 MYEOV SEC22B ARHGAP11A SH2D3A VDAC1 TIMM13 TPP2 PPP4C WDR46 CCT6A UTP4 SRCAP ALKBH6 FDFT1 PRRC2A AK6 INTS14 RBM19 ADAMTS12 C15orf61 ZNF12 RPL21 PACS2 KATNB1 ORMDL1 ALDH16A1 ELF1 ZNF699 ZDHHC6 CASP2 PABIR1 ABCF2 ARHGAP42 MRPL13 SAE1 RBM38 INPP5K ZSCAN12 NCBP1 ALKBH8 EIF4G2 DNAH14 CHMP1B AADAT RBIS CCNC VCL LMO7 KDM4A TNPO2 ZFYVE26 UQCC3 POC5 HSP90AB1 USP39 OFD1 RRP1 ATM MCM3 NOL11 HSF2 ANGEL2 SUPV3L1 CDK2 TMEM45A SUPT6H IBA57 ID3 MRPL49 IDI1 SCO1 GET4 CLNS1A AP2M1 CLCN4 LNX2 NUP188 TMEM9B RSRC1 ANKRD18B POLR1D RAN CNOT7 FERMT1 SNRPA1 FAM241A SLBP TIGD7 EIF5 DMAC1 SAT2 TMEM81 ZNG1E ECHDC1 OSGIN1 CNOT1 SAP18 MTOR TRIM27 RAB9A AMMECR1 CBLB PRPF38B TMCC1 ATF5 CDC42SE2 AHSA1 SMCR8 RCN2 SNU13 ERBIN REPS2 PAN3 ZNF587B AEN TRIM68 ING3 MFN2 PLAGL2 PRPS2 AQR ZNF451 SAMD12 TMEM260 OARD1 ZNF844 AXIN1 EXOSC5 TBC1D30 ZNF850 AKTIP ARPC1A ZNF266 RNF44 PEG10 C1QBP MIEF1 RDH13 MRPS35 RNF103-CHMP3 SLC45A3 SMYD5 ARID5A RUNX1 MTMR1 PSME4 PHF3 TMEM39A AP1G2 FBXO21 GOLGA7 VDAC2 KPNB1 TMEM268 SIRAL2 NOP53 CFAP298 ZRANB1 HNRNPAB ZNF875 LARP4 C3orf38 NUP214 MRPL42 INSIG1 SOX9 SRSF1 DSTYK RPL9 NUDCD1 PPIE SLC25A38 ZNF90 DMXL1 PRKAA1 SNRPF URB2 NIPA2 DENND1B RAPGEF6 RTCB NEMP1 RAB11FIP4 EIF3A WDR36 DLC1 RRAS2 RBM18 MORN4 M6PR EXO1 KLHL11 INAVA MRPS30 KPNA4 EEIG2 TAF2 RIOK3 SF3A3 ASNSD1 TIGD2 RIF1 DIAPH1 RPA3 PTEN SCARB1 RPS3 FMN1 RMC1 XRCC2 KPNA6 PUS7 SH2D5 ANKRD28 NASP LYAR UBE2D3 DPH3 CDK20 NIP7 PYGL TDG API5 USP22 ATP6V0B ZNF24 IFRD1 AVPI1 SLC7A1 SRSF2 TSR2 NCAPD2 SPEN CHCHD2 BTG3 TGIF2-RAB5IF RPS6KA5 ZNF57 PTS SSH1 STIL DHX35 DHX15 UROS ARPC5L EED STARD7 SMG5 CCT4 HSPA4 RNF138 TBC1D4 PUM3 KATNBL1 UTP11 EID2 FBXL13 SCLY CCT8 VIPAS39 LDHA POLR3K PIK3C2A MMGT1 ZC3H15 MAP3K2 TIMM50 TSC1 BLTP2 MOB1A UBL7 RBM22 MTFP1 FASTKD5 TIMM23B POM121 RBAK CIAO2A POLR2B THUMPD1 CEP152 NOL10 PDCD10 E2F4 NOP56 PITHD1 PRPF19 RBBP4 KHDC1 TRAPPC2 MED10 RASSF1 PLCB4 TTC17 PHF5A MSH6 RPL35A DKK1 H3C1 FLCN KIF21A TXNL4B PHC2 BCL2L2 DBF4B TSN UTP15 TMEM156 H2AC1 SLC25A17 VMA21 ZNF544 WDR25 PSME3IP1 SYNCRIP TAF11 ZNF195 OXCT1 COMMD9 HS3ST3A1 CHFR PA2G4 DPM2 DERL2 PSME3 H2BC18 NEK7 ATAD5 EEF1G TTPAL SMN2 LAMP3 SRP9 CUTA PRPF38A TBL1X LOC389831 NOP2 NUP88 NOL6 PPIP5K2 EP400 AGPAT5 MAU2 MCMBP LDHB NXPE3 TIAM1 OSBP PWP2 LOC102724428 PICK1 SENP2 CTR9 TRIM44 MRPL4 BRCA2 EXOSC9 ZNF281 RPLP0 RNF185 TPTEP2-CSNK1E MAX GID8 PPM1K MTREX SHROOM3 DNAJB4 HMGN2 GAR1 CEP97 NOL8 NOP58 ANKRD11 LEPROTL1 CELF1 MIS12 TOMM40 SMARCC1 MARCHF8 NUDT14 NUP160 TMEM182 EIF2B2 MBD4 PSMD11 FJX1 UPF3B DIO2 SRSF11 ZNHIT6 ARB2A RANBP1 COPS4 CFAP20 C8orf33 MYBBP1A PPHLN1 TGS1 AIMP2 ARID3B DENR MAPK1 DDX19A MRM2 E2F1 ZNF629 DICER1 CILK1 TENT4A DDX46 SND1 RNF144B MAP3K9 RNF169 UBE3C RPS13 MRM3 RNF43 ECPAS PPT1 VPS13A SEPHS2 ZNF260 PIGY TCTN3 TRA2A BAZ1B INKA2 FAM20B ZKSCAN5 SETD2 SDAD1 NOP16 MXD1 SLC7A11 ZFAND1 PHLPP1 BCCIP C1orf116 CCNH PLEKHA8 RBMX UBE4A ALDH18A1 FERMT2 ANKEF1 TXNL1 LUC7L3 UBP1 PPP4R3B TMA16 TCF20 STMN1 ZNF680 PCBD2 RPL23 CTPS1 TNFSF18 RNF4 AARSD1 FAM117B STX7 F2R RPS6 EPB41L5 PSENEN CUL5 RRP12 NISCH IRS2 ZNF346 RBBP9 ENY2 LCOR SDHC EZH2 MYCBP2 SOAT1 POLD3 HSPA13 CHRAC1 ZNF317 GID4 SUPT16H MAFK PES1 KRT18 WRNIP1 HDAC2 UBFD1 VAC14 USP7 CARNMT1 TRMT10C RFT1 CRTC3 NUP42 HERC2 PAIP2B TFRC BZW2 DDI2 DENND1A POGZ MYOF SLC25A13 FEM1A SLC39A8 ETF1 MCM2 FTO SLC25A26 MYEF2 WARS2 WDR3 STK4 TIPIN RBM8A RDH11 RSKR PSMC5 DNTTIP2 BNIP2 MPZL3 POLR3H CENPN NLRP2 EIF4A1 ZNF607 RRM2 DENND5A FBXW11 COQ8A CHKA OSBPL11 PARN STX17 OXSR1 OPHN1 SNX24 BCL2L13 SCML1 FRS2 E2F3 POLR3F PCF11 RNPS1 CTDSPL2 ENTPD6 HEATR1 ZNF772 NOAZFP CHMP3 USP13 MKI67 ZCCHC7 DPM1 RAD21 SLFN13 SON MST1R CARHSP1 GLO1 SGTA PTOV1 CDKL1 PTPDC1 STK35 ZNF274 HPS4 NKAPD1 MALT1 EIF5B SLC25A44 LARP1 ZBED11 FLAD1 PLA2G4A MED7 BSDC1 HUWE1 ERH TXLNG NF1 AIMP1 RPS3A ZNF93 UVRAG PPA2 PHTF2 BBS5 HMGXB3 RPP30 NUDT21 YDJC NAPB GGCT DGUOK CNOT4 EBNA1BP2 SMG6 OTUD6B POLB GJA1 TRIP12 SMIM7 SERBP1 LIMK1 CBX1 ESCO1 NDUFA3 BAG1 IPO7 BCL7B SZRD1 DYRK1A DNA2 HSPA9 SRPK1 FOXM1 RPS10-NUDT3 ANO6 CHMP4A ALKBH5 MLLT1 CWF19L1 ADGRG6 EIF4G1 CDC26 IL1A NDUFB3 RALA L2HGDH ZCCHC4 GPATCH8 CYB5R5 SNX8 BMS1 CSF2 PDCD2L KPNA3 METAP2 FAM216A TUT4 METTL16 ZNF180 MRPL3 PPCDC PTPN21 ILRUN PKP2 SMC1A UTP20 CTH PVR PSMD5 PSMA3 ZNF525 IL1R1 USP9X ZNF322 REXO1 NUS1 MGST1 IFT52 HIPK2 TULP4 TRPM7 KIAA0753 ITGA3 H2BC3 PSMG1 CNST COA6 EAPP FOXO3B RSBN1 CRIM1 MAP7D3 NUP50 DDX55 HMGCS1 POLR1E PPME1 SNRNP48 TMPPE MGA GRPEL2 TUBGCP3 TMEM186 PCK2 PIP5K1C TUBE1 RPIA CSDE1 MB21D2 GOT2 ZNF121 BRPF1 RPE TRAF7 ALS2 RBMS2 PPP6C MTHFD1 TMEM138 DNAJA3 RPL22L1 POLR2H ZNF761 MRPS15 LSM3 SPATA2 ATAD2 SRSF7 QTMAN EIF2S2 PCNX4 GMPS ZC3H8 SSBP1 RPL22 TPRA1 MIX23 RFC2 PGD CAMSAP2 NAT10 SAAL1 TBC1D20 MOSPD1 TASP1 OBI1 NSUN2 ZNF585B ETNK1 ZSCAN32 ZNF460 MTFR1 ZNF638 POLR2D AP2S1 PPIB DUSP5 DDX47 ZZZ3 ZNF852 EPM2AIP1 IPO5 AP3M2 CTNS ETS2 CA5B CIP2A ANKHD1-EIF4EBP3 TBK1 ZNF384 GNL2 STRN4 NPAT SDE2 PDE12 ZWINT TICRR NUP133 SURF2 CMSS1 ATP6V1C1 XPO5 NUP98 AHCTF1 ABI2 ELK1 MTHFD2 AARS1 SNRPD3 UNG DPY19L3 KANSL3 MEF2D CDC25A DDIT3 HEATR3 PRKAB1 DIPK2A FAM120AOS HELLS CUL4B TAB2 TRIM39 RPL7 MUSK LMNB1 AP3D1 DPH2 GPAM SINHCAF RCL1 GTPBP4 SCAF4 NATD1 NR2C2 AGO1 MRPS25 INTS9 YLPM1 SLC20A2 ZNHIT3 LIAS ZNF507 ORC6 DDX6 ZNF331 UBAP2 CDCA5 CCNJL TRIT1 ATP6V0C CDC5L MRPS16 NSMCE3 C19orf25 TTC21B SLC16A1 MRFAP1 SMIM13 NCAPH ZNF142 CDC42 TMBIM6 SLC2A3 MTPAP MRPL37 TK2 SLC45A4 ZNF594 UPF1 POLR3C FUBP3 CCNT1 HKDC1 NF2 MYL12A ZNF736 TRMT13 STYK1 EPG5 FADS1 BCAT1 CAPZA2 RPF2 PPM1L CCDC43 FBXW2 WRN POLA1 NCKAP5L TTLL5 CRY1 BCAS2 MTBP CENPQ ILF3 TRUB2 PRKAR1B UPF2 SDR42E1 PSMD8 THOC5 MED9 SMARCA5 ATF3 GFPT1 WBP1L CDC40 C2CD2L MICB TUFT1 SF3B4 ANKHD1 MCPH1 ARHGEF35 TTC7B NOL9 NUP93 KDM2A TWNK TMEM184A NECAP1 EIF2B3 GOLGB1 SNRPD1 BRIX1 SMPDL3B EARS2 SMC3 CHAF1A ZNF480 MROH1 CSNK1E TIMM44 KCTD9 EIF4H SNX30 LETM1 MTRF1L GART KCTD5 PEA15 RPL34 ACTBL2 RBM12 THADA SART3 ESF1 EYA3 RPS27 GARIN5A PDAP1 NCAPD3 RPL10A ZBTB6 OGA THAP5 GPKOW ZNF10 SNRPB2 GEMIN4 CENPO PISD PDCD11

Column: mmc4.xlsx-231_EZH2_pos_NFKB_pos_siE_down-EZH2_NFKB
Caption: had an absolute value log2 fold change in expression greater than 1 (Figure 2A, **Table S3**)  Table S3. EZH2 regulated and co-occupied genes, related to Figures 2–3 and S3
Genes (399): RGS10 SLC16A6 DGAT2 SLC31A2 LYL1 IKZF3 APBB2 PLCE1 H1-4 SIGIRR HMGXB4 NDNF NSFL1C SPATC1 NEURL1 ACSL1 HLA-C CDC37 JADE2 CCDC92 MAFA PRRT4 WDR74 CFAP91 GPX1 BRD2 EIF4A2 AGAP3 KCTD11 SUN2 NDUFS7 MAN2C1 DOC2A ZBTB4 CACHD1 RAB42 CIRBP SPATS2 HHAT SSTR2 CXCL16 NFKB1 VGLL4 CREB1 H2BC21 NFE2L2 CPXM1 IMMP2L SIAH1 ADRB2 HLA-B HES1 QKI TCF7L1 KLHL22 RNF150 SHH FMNL3 COMMD3 TGIF2 WDR11 CDK17 DIPK1A ZNF664 H2AC20 CAMK1D MPRIP SPNS2 ZMIZ2 PTPRU GNG8 STIM2 C2CD2 PHLDA2 NDRG2 ANKLE2 TP53BP2 FBXL6 NOTCH2NLR TMEM278 GPR162 PIK3IP1 EDEM3 HSPA4L FAM124A DUSP4 SEC16A UST NAP1L1 FCHSD2 SEPTIN8 CKM BHLHE41 NFKB2 TSPAN15 ZFP36 VEGFA PRRT2 ZBTB1 GALNT18 NT5M SLC52A1 FOXA1 MUC1 PDE4A PLEKHA1 PIM3 NAB1 BMI1 IFITM10 NRXN2 PRKCD LIPJ BCL11A LACTB FOS BCL7A TSPAN4 ZNF3 ADAMTS9 BBC3 ERN1 MYADM ZBTB14 NUAK2 PDGFRA PTPN3 PDZD2 FOXO6 PER1 LACC1 NXT1 EIF1 ATXN1 PHLDB1 SMARCC2 PDLIM2 CCN2 MAP3K5 DENND2A PLLP SLC37A4 SLC25A48 ZPBP2 PFAS POLR2L ZC3H12A PIEZO1 NFIC CEP135 CCDC122 TRAF1 HMGB2 TRARG1 CLTC ZBTB25 SLC26A1 ZMYND15 C6orf62 SLC41A2 MEIS2 SSBP4 PTPN6 RNF207 GPRIN1 TRIB3 EVC2 S100A6 FUT4 RFX2 MYBPC2 BCOR LRP2 ASGR1 EFEMP2 PARP10 ZMIZ1 C2CD4D SGSH PFN1 ACSS1 NOTCH2 PFKL TMEM98 NRARP DHRS7B HS6ST1 GADD45B MICOS10 DDX31 MPND NFIX ACBD4 COPS7B ARRB1 NIBAN1 LGALS3 EGR1 NUAK1 LRP4 KLC1 CCN1 IGDCC4 ZBTB21 JUNB SEMA4C ELFN2 HACD2 CYB561 CAST ATP11C APCDD1L STAT5A NKPD1 CHST15 ANKRD29 CLN5 CKAP4 RHOV USP36 TMEM151B AGBL5 SLC75A1 MLLT6 GH1 AVPR2 CCDC107 ZHX2 BCL11B MCFD2 SLC52A2 ETV7 AIFM3 VRK1 KLHL36 WNT10B MMD KCNN1 CDC27 C3 TLCD1 ZNRF1 DDAH1 PLCD3 BIN3 PLAU CORO1C PARP8 H2AC21 MEIS1 FCHO1 MAP4K2 EBI3 CRB3 MAP3K8 RNLS TTC6 EVC TMEM95 SDR16C5 POLR2A H3-3B KCNK9 ZBTB10 METTL21A MARVELD1 CXXC5 ESRRA LAMC2 TTC28 SPSB1 ENO3 PRR29 GSTP1 KCNQ4 TMEM132A TMEM171 BIRC2 WWC1 C12orf57 CITED2 TRAF3 GTF3C4 TCEA2 MARCKSL1 LIMK2 SPAG9 H2BC5 TOP2B NR3C2 SLC35G6 USP3 RRAD STAP2 NDUFA6 SRCIN1 EPB41L1 AGPAT3 MICOS10-NBL1 RAP2C CLIC6 ELL2 ARHGEF40 ODAD1 B3GNT7 ALKAL2 KMT2C CA11 DENND4A LTB NHERF2 CDKL5 OAS3 NFKBIA PPARGC1A CEMIP LGALSL NANOS3 IRF1 PAK1 TLR2 CDKN1A WDR4 SLC35E1 CXCL1 VSTM2L FBXO32 CXCL14 CTC1 FOXP4 MMP9 ZNF641 GATAD2B THBS1 COMMD3-BMI1 KLHL21 DUSP8 C1S PDGFA TJP3 EPB41L4B GRINA LDB1 PAGR1 LIX1L SEMA3G GNB1 PDZK1IP1 SDC4 CCND1 ZFPM1 ARPC1B KANSL1L MRPL14 ZNF362 TGIF2-RAB5IF DCLK1 MAFF N4BP3 ABCC4 NFKBIE EEF1A1 MTURN CDK8 KCNN3 PCDH1 BNIP3 SLC25A23 ZBTB7B TIPE1 VSIG10L LIMD2 DTNA NEURL3 SMURF1 JUN UPK3A ANKRD33B ZNF664-RFLNA SAMD14 CATSPERQ FOXP1 PEX7 CCR10 TSG101 PLEKHG3 FLNA CNTNAP1 RNF220 SLC26A11 NEK8 RAPH1 PNMA8B CD83 RTN4RL2 IER5L ICAM1 TMEM63B DOC2B
